Source: Rummagene, which extracts columns of genes from supplementary tables. Genes are given as human symbols even where the study used another organism, and not in the table's order.

Genes (9): OLIG1 TMEM212 ATCAY APOD LHFPL3 DLL3 PDGFRA XYLT1 CHAD
Column: NIHMS2096866-supplement-Table_S2.xlsx-Muscarinic_Receptor_Gene_Correl-Unnamed_1

Genes (27): SHISA9 ORC4 ANKRD10 ZBTB8A TMEM212 SPDYE5 CCL5 SPC25 DRC3 LUC7L3 OPHN1 VWA3A GSG1 ASTN2 ODF2L GOSR1 MAB21L3 UGT8 ZNF814 L2HGDH ABCC9 GLIPR1L2 NEK5 AOPEP FBLIM1 DYNC2I1 METTL21A
Column: NIHMS2096866-supplement-Table_S2.xlsx-Muscarinic_Receptor_Gene_Correl-Unnamed_2

Paper: PMC12396346
